Source: Rummagene, which extracts columns of genes from supplementary tables. Genes are given as human symbols even where the study used another organism, and not in the table's order.

Genes (10): ANXA1, ANXA11, APOE, ATP5PD, COPA, FERMT3, MYL6, PRDX2, PYGL, VNN1
Column: mmc4.pdf-7-Unnamed_2

Paper: PMC13742103
